Paper: PMC7285586
Source: Rummagene, which extracts columns of genes from supplementary tables. Genes are given as human symbols even where the study used another organism, and not in the table's order.

Column: 12967_2020_Article_2398.nxml--Protein
Caption: in EVs using a sensitive and specific detection method [39–43]. As shown in Table **2**  Association of EV inflammatory protein levels with diabetes statusNoDx → NoDxvs.PreDM → DMCCL11CCL19CCL23CCL28CCL4cCD40CD5CST5CXCL1CXCL10CXCL11CXCL5CXCL6cCXCL9DNERFGF-19FGF-21cGDNFHGFIL-10RBIL-18R1LAP TGF-β-1MCP-1MCP-2MMP-1OPGSCFSTAMBPTRAILTWEAKuPAVEGF-A4E-BP1
Genes (26): CCL11, CCL19, CCL2, CCL23, CCL28, CCL4, CCL8, CD40, CD5, CST5, CXCL1, CXCL10, CXCL11, CXCL5, CXCL6, CXCL9, DNER, FGF19, GDNF, HGF, IL10RB, KITLG, STAMBP, TNFRSF11B, TNFSF10, TNFSF12
